Paper: PMC7052876
Source: Rummagene, which extracts columns of genes from supplementary tables. Genes are given as human symbols even where the study used another organism, and not in the table's order.

Column: jcav11p1712.nxml--Gene
Caption: genes were identified, according to their degree of connectivity from high to low (Table **1**)  Top 20 hub genes with higher degree of connectivityRIPK4TNFCDC42KNG1PTPN11KITLGPTGS2SYKIGF1REPOSERPINE1FLT1AURKBGNA13DLG2ACTN2CHEK1FGF8CD80MCHR2
Genes (20): IGF1R MCHR2 ACTN2 PTGS2 CDC42 EPO PTPN11 FLT1 CHEK1 KITLG FGF8 TNF AURKB SYK GNA13 CD80 KNG1 DLG2 RIPK4 SERPINE1
